Source: Rummagene, which extracts columns of genes from supplementary tables. Genes are given as human symbols even where the study used another organism, and not in the table's order.

Genes (14): ADAMTS1, ADAMTS5, COL15A1, COL18A1, COL3A1, COL6A1, DDR1, DDR2, DSCAM, FBLN1, FN1, JAM2, RUNX1, VCAN
Column: ijms-24-02918.nxml--Gene_Name

Paper: PMC9918028
